Paper: PMC5058748
Source: Rummagene, which extracts columns of genes from supplementary tables. Genes are given as human symbols even where the study used another organism, and not in the table's order.

Column: oncotarget-07-31177-s002.xlsx-ZNF224_gene_peaks_promoter-Table_S3_Genes_that_contain_a_ZNF224_enriched_region_within_1_kb_of_the_transcription
Caption: Re-ChIP was performed and ChIPed DNA was amplified by PCR with their specific primers (**Supplementary Table 3**)
Genes (1535): AADAT, AAGAB, AAMDC, AAR2, AARS1, ABCA3, ABCA5, ABCB10, ABCD3, ABCG2, ABHD13, ABHD14A, ABHD17B, ABHD18, ABL1, ABL2, ACBD7, ACOT9, ACTR10, ACTR6, ADAMTS15, ADAMTS20, ADAMTSL3, ADARB2, ADCY9, ADD1, ADGRG6, ADK, ADPGK, ADPRM, AEBP2, AFF1, AFF4, AFTPH, AGL, AGO1, AGO3, AGPS, AIG1, AK5, AKAP1, AKAP19, AKAP7, AKAP9, AKIP1, ALDH3A2, ALDH9A1, ALG2, ALKAL1, ALKBH3, ALKBH4, AMDHD1, AMDHD2, AMN1, AMZ2, ANAPC11, ANGPTL6, ANKRA2, ANKRD11, ANKRD13C, ANKRD37, ANKRD52, ANKRD63, ANXA4, AP3S1, AP5M1, AP5Z1, APBB3, APC, APLF, APLP2, ARF1, ARFGEF1, ARFIP2, ARFRP1, ARHGAP1, ARHGAP10, ARHGAP12, ARHGAP26, ARHGEF11, ARHGEF39, ARHGEF7, ARID4B, ARIH2, ARL1, ARL15, ARL4A, ARMC3, ARMC7, ARPC5L, ARSK, ASB13, ASB3, ASCC1, ASCC3, ASH1L, ASNS, ASPH, ASPSCR1, ASTN2, ASZ1, ATAD3A, ATF5, ATF7IP2, ATG4C, ATG9A, ATP1A1, ATP1B1, ATP23, ATP5F1B, ATP5F1C, ATP5ME, ATP6AP2, ATP6V0D1, ATP6V0E1, ATP6V1H, ATP7B, ATP8A1, ATPAF1, ATRAID, ATRIP, AXDND1, AZI2, B3GALNT2, B3GLCT, B4GALT4, B4GALT6, BAG5, BBS1, BCAP29, BCAR3, BCAT2, BCDIN3D, BCL7B, BDH1, BDNF, BEND3, BHMT2, BIRC2, BLCAP, BLOC1S2, BLOC1S6, BLVRA, BMP8B, BMPER, BMPR1A, BMPR1B, BNIP3, BOC, BORCS5, BPTF, BRAP, BRK1, BRME1, BRWD1, BTAF1, BTF3L4, BZW2, C10orf53, C12orf43, C14orf119, C17orf100, C1orf56, C1orf87, C22orf23, C2CD2, C2orf68, C3orf52, C6orf120, C7orf25, CAB39, CACHD1, CADM2, CAGE1, CALB2, CALCR, CALR3, CAMK2G, CAMLG, CAPN5, CAPN7, CAPZA2, CASP6, CATSPERE, CAV2, CBS, CBX7, CCDC110, CCDC112, CCDC138, CCDC170, CCDC200, CCDC47, CCDC87, CCDC88C, CCDC90B, CCN5, CCNF, CCNJ, CCSAP, CCSER2, CCT2, CCT8, CD24, CD40, CDC14B, CDC27, CDC42BPA, CDCA2, CDCA7L, CDCA8, CDH1, CDK2AP2, CDK5RAP1, CDKL2, CDKN2C, CDPF1, CDS2, CDV3, CDYL, CDYL2, CEBPG, CEBPZ, CELF1, CENATAC, CEP126, CEP170, CEP85, CEP95, CEPT1, CERS5, CETN2, CFAP410, CFAP61, CGGBP1, CHAF1B, CHCHD10, CHD9, CHDH, CHEK1, CHMP4C, CHSY1, CIAO2B, CIB1, CIB2, CILK1, CIMAP3, CIMIP6, CKAP5, CLCN3, CLCN7, CLDN1, CLEC2L, CLEC4M, CLIP4, CLN5, CLOCK, CLP1, CLUL1, CLVS2, CMPK2, CNEP1R1, CNOT2, COA1, COA3, COA7, COCH, COG2, COLGALT1, COMMD3, COPB1, COPB2, COPS2, COPS3, COQ10A, COQ2, COQ7, COQ8A, COQ9, CORO2B, CPM, CPSF7, CRACDL, CRAT, CREB1, CREB3L3, CREG2, CREM, CRIM1, CRLS1, CROT, CRPPA, CSPG4, CTH, CTNNB1, CTPS2, CTR9, CTRB1, CTSF, CTSH, CUL4A, CUX1, CWC15, CYB5R4, CYBC1, CYP1A1, CYP4F22, CYP4V2, CYREN, CYSTM1, DACT1, DAG1, DBF4, DCAKD, DCBLD1, DCPH1, DCTD, DCUN1D2, DCUN1D4, DDHD2, DDX17, DDX19A, DDX19B, DDX21, DDX31, DDX39A, DDX4, DDX41, DDX55, DELE1, DENND4C, DENND5A, DEPDC1B, DEPDC5, DGCR8, DGKE, DHCR7, DHDDS, DHX57, DIAPH3, DICER1, DIP2A, DIPK1A, DIPK2A, DIRAS2, DISC1, DLG5, DMXL1, DNAAF1, DNAH11, DNAH14, DNAJB14, DNAJB5, DNAJC19, DNAJC25-GNG10, DNAJC27, DNAJC9, DNER, DNMBP, DNMT3A, DNTTIP1, DOHH, DPH6, DPP8, DPY19L3, DR1, DRC8, DRG1, DSCC1, DSN1, DTL, DUSP10, DUSP11, DUSP15, DUSP18, DUSP22, DYNC1LI2, DYNC2I1, DYNLL1, DYNLT2B, DYNLT3, EAF1, EBAG9, ECEL1, ECHDC1, ECI1, ECSIT, EDC3, EDF1, EFCAB10, EFCAB13, EFCAB6, EFHD1, EFTUD2, EHBP1, EID2B, EIF2S2, EIF3D, EIF4A2, EIF4A3, EIF4E2, EIF4G2, EIF4H, ELAVL1, ELAVL4, ELOVL2, EMC8, ENAH, ENDOD1, ENDOV, ENO1, ENOX2, ENTPD5, EOGT, EOLA1, EOLA2, EPB41L5, EPC1, EPDR1, EPHA3, EPHX4, ERBIN, ERC1, ERCC4, ERMARD, ERP29, ERRFI1, ESYT2, ETV3, EXO1, EXO5, EXOC2, EZH2, F3, FABP6, FADS6, FAM114A2, FAM117B, FAM133B, FAM13B, FAM168A, FAM171B, FAM180A, FAM222A, FAM228B, FAM234A, FAM47E, FAM76B, FAN1, FANCA, FANK1, FAT1, FBF1, FBH1, FBXL18, FBXO30, FBXO31, FBXO5, FBXO9, FCSK, FEN1, FIGN, FLCN, FLII, FLT3, FLVCR1, FMN1, FNDC3A, FNIP1, FOXD1, FOXD3, FOXI3, FOXJ2, FOXM1, FOXN3, FRMD3, FRMD4B, FRMD6, FRMPD1, FSAF1, FSD1L, FTH1, FTSJ3, FUBP1, FYRD1, FZD4, FZD7, GAA, GABRA2, GAK, GALNT2, GAPVD1, GAS6, GATC, GCAT, GCFC2, GCLM, GCN1, GDF6, GEMIN5, GEMIN7, GEN1, GFPT2, GGA3, GGACT, GK, GLIPR2, GLMN, GLRA3, GLRB, GLT8D1, GLUL, GMDS, GMNN, GMPPB, GNAI1, GNAQ, GNB5, GNL2, GNPDA2, GNPTAB, GOLGA8B, GOLT1B, GON4L, GON7, GOSR2, GPATCH3, GPN3, GPR137, GPR137C, GPT2, GRAMD1A, GRAMD1C, GRAMD4, GRB2, GRIA2, GRIN2D, GRK4, GRSF1, GSG1L, GSTZ1, GSX1, GTF2H1, GTF2H3, GTF2H5, GTF3C5, GTF3C6, H2BC13, HADHB, HAGH, HAP1, HAUS8, HBP1, HDAC2, HDAC4, HDAC7, HDAC9, HEATR1, HECTD4, HECW2, HEY2, HIKESHI, HIRIP3, HNRNPA2B1, HNRNPH1, HOMER1, HP1BP3, HPCAL1, HSD11B1, HSDL2, HSPA14, HSPD1, HTATIP2, HTATSF1, HUNK, ICA1L, IFNAR1, IFNGR1, IFT74, IFTAP, IGHMBP2, IGLL5, IGSF9B, IL15RA, IL17B, IL5RA, IMMP2L, ING4, INKA2, INPP5F, INPP5K, INSL3, INSYN2A, INTS1, INTS15, INTS8, INTU, IPMK, IPO13, IQCB1, ISM1, IST1, ITFG1, ITGA11, ITGA2, ITGAV, ITGB1BP1, ITGB8, ITPR3, ITPRIP, ITSN2, JAK2, JMJD6, JOSD1, JRKL, KANSL2, KATNAL1, KBTBD2, KCNIP3, KCNK1, KCNMB4, KCTD13, KCTD18, KCTD3, KDELR3, KDM1B, KEAP1, KHDRBS2, KIAA0319, KICS2, KIF9, KIFC3, KLF11, KLHDC1, KLHDC10, KLHL2, KLHL23, KLHL8, KLRC1, KNOP1, KPNA4, KRCC1, KRT81, KRT86, KTN1, L3HYPDH, LACC1, LAGE3, LAMA2, LAMTOR5, LARP1B, LBH, LCMT2, LCN15, LEPR, LHX2, LHX3, LIMA1, LIMS1, LIN7C, LINS1, LIPA, LIPT1, LNP1, LOX, LOXHD1, LPAR3, LPAR5, LRBA, LRCH3, LRIF1, LRIG1, LRIG3, LRP6, LRRC20, LRRC4, LRRC46, LRRC59, LRRC61, LRRC8B, LRRC8C, LRRC8D, LRRC9, LRRFIP2, LSM11, LSM14A, LSMEM2, LTV1, LUC7L2, LY9, LYPD8, LYRM1, LYRM4, LYST, MACF1, MACROD2, MAGEB1, MAN1A2, MAN1B1, MANEAL, MAP2K5, MAP3K3, MAP3K5, MAP4K3, MAPK8IP3, MAPK9, MAPKAPK5, MARCHF5, MARCHF8, MARK3, MARVELD2, MAST1, MAT2A, MATCAP2, MAU2, MBLAC2, MBTPS1, MCEE, MCF2L2, MCM10, MCM4, MDH1, MDH2, ME2, MEAF6, MEAK7, MECR, MED12L, MED13L, MED15, MED9, MEF2D, MEGF10, MELK, MET, METTL9, MFSD11, MFSD12, MFSD6, MGAT1, MIER1, MIMS1, MISO1, MKI67, MKNK2, MKS1, MLF2, MLNR, MMAB, MME, MMP16, MMP25, MOAP1, MOG, MOK, MOSPD2, MOV10L1, MPC2, MPP3, MPPE1, MRM2, MRNIP, MRPL20, MRPL41, MRPL46, MRPS14, MRPS33, MRS2, MSH3, MSI2, MT1X, MT2A, MTF1, MTF2, MTFR1, MTHFD1L, MTHFS, MTIF3, MTMR10, MTNR1A, MTRF1, MTRF1L, MTUS1, MUL1, MVD, MXD1, MYADM, MYB, MYH10, MYL12B, MYLK, MYNN, MYO18A, MYO19, MYO1D, MYO6, MYO9A, MZT1, NAA20, NAA40, NABP1, NAE1, NALF2, NAP1L3, NAPEPLD, NARF, NARS1, NAT10, NCOA7, NCOR1, NDOR1, NDRG4, NDST3, NDUFA10, NDUFA2, NDUFB11, NDUFB7, NDUFB9, NDUFS7, NEDD1, NEK7, NELFA, NEMP2, NEUROD2, NFAT5, NFE2L2, NFIA, NFIX, NFKB1, NFYC, NGRN, NHSL1, NHSL2, NICOL1, NIM1K, NIP7, NIPSNAP1, NKAIN2, NLGN1, NLRC4, NMNAT1, NMU, NOL7, NOL8, NOS1AP, NOVA1, NPPB, NPTN, NPTX2, NPY2R, NR1D2, NR4A3, NRDC, NREP, NRIP3, NRP2, NSMAF, NT5DC3, NUB1, NUBPL, NUDCD2, NUDT19, NUFIP2, NUP153, NWD1, NWD2, NXPE3, NYAP1, OARD1, OGFOD3, OLFML2B, OPN3, OSBPL1A, OSBPL6, OSGIN2, P2RY1, P3H1, P3H4, PACRGL, PACS1, PACS2, PALM2AKAP2, PANK2, PAPSS1, PAQR3, PARD3B, PARD6B, PARK7, PARL, PARP1, PARP9, PARPBP, PASD1, PATL1, PAXBP1, PBRM1, PC, PCBD2, PCNX2, PDCD10, PDE11A, PDE3B, PDE4A, PDE4DIP, PDGFC, PDSS2, PDZD11, PDZK1, PEDS1-UBE2V1, PERP, PET117, PEX1, PEX11A, PEX13, PEX39, PEX5L, PGAM5, PGAP2, PGPEP1, PHAF1, PHF10, PHTF1, PHYH, PIANP, PIBF1, PIEZO1, PIGA, PIGF, PIGG, PIGX, PIGZ, PIP4K2C, PIP5K1B, PITHD1, PKIG, PKMYT1, PLA2G12A, PLA2R1, PLAAT1, PLAGL2, PLCB4, PLCG1, PLCL1, PLD6, PLEKHM3, PLK3, PLLP, PLPP5, PLSCR3, PLSCR4, PMS1, POGLUT2, POLD2, POLDIP2, POLE3, POLR3B, POP4, POPDC1, PPA1, PPARG, PPIL6, PPM1H, PPP1CB, PPP1R11, PPP1R15A, PPP1R15B, PPP1R2C, PPP1R3C, PPP1R3D, PPP1R7, PPP2R2B, PPP2R5A, PPP4R3A, PPP4R3C, PPP6R1, PPRC1, PRDM2, PRDX4, PRDX5, PRDX6, PRELID3B, PREPL, PREX1, PRKAA1, PRKACB, PRNP, PROK2, PROSER1, PRR5, PRR7, PRSS23, PRSS38, PSIP1, PSMD2, PSMD6, PSMD9, PTBP2, PTBP3, PTCRA, PTK7, PTP4A2, PTPDC1, PTPN18, PTPRB, PTPRD, PTPRH, PWP2, PXK, PXN, PXT1, PXYLP1, PYGO2, PYM1, QRICH2, QTMAN, R3HDM1, RAB10, RAB22A, RAB23, RAB24, RAB5IF, RABEPK, RABL2B, RAC2, RAD23A, RAD51, RAD51C, RAD9B, RAE1, RALGPS2, RALYL, RAMAC, RANBP6, RAPGEF5, RASA1, RASEF, RASGEF1B, RASGRF2, RASSF1, RASSF8, RAVER2, RB1, RBBP4, RBBP8, RBKS, RBM12B, RBM17, RBM20, RBM33, RBM47, RBM6, RCAN1, RCBTB1, REL, RESF1, REST, REV3L, REXO1, RFESD, RFLNB, RFTN1, RGL1, RGL2, RGMA, RGS6, RICTOR, RIDA, RILPL1, RIMKLB, RIOK2, RLF, RLIG1, RMDN2, RMND5B, RNASET2, RNF115, RNF144B, RNF180, RNF187, RNF24, RNF4, RNF8, RNPS1, RP9, RPAIN, RPL15, RPL22L1, RPL23, RPL26, RPL27A, RPL30, RPL32, RPL37, RPL4, RPLP2, RPRD1A, RPRD1B, RPS10, RPS6KA1, RPS6KB1, RPS6KL1, RPS9, RPUSD4, RRAGA, RRAGD, RRM2, RRP15, RRP1B, RSPH9, RTL10, RUNDC3B, RUSC2, RWDD1, SACK1B, SALL1, SAMD4B, SANBR, SAP130, SAP30L, SAR1A, SAYSD1, SCAMP2, SCMH1, SCN4B, SCN5A, SCN8A, SCNN1B, SCNN1G, SCOC, SCRT1, SCYL2, SEC14L1, SEC31A, SECISBP2L, SEL1L, SELENOH, SELENOS, SEMA3F, SEMA4B, SEPHS1, SERF2, SERGEF, SERHL2, SERINC1, SERP1, SERPINB6, SERPINE2, SESN1, SETBP1, SETD3, SF3A1, SF3B1, SFMBT1, SFT2D2, SGCB, SGTB, SH2D2A, SH3BGR, SH3PXD2A, SHLD2, SHOC2, SHPK, SHPRH, SIAH1, SIPA1L3, SIRT1, SLA, SLAIN1, SLC12A2, SLC12A9, SLC16A1, SLC18B1, SLC19A3, SLC1A5, SLC24A4, SLC25A12, SLC25A16, SLC25A28, SLC25A4, SLC26A5, SLC30A1, SLC30A7, SLC31A1, SLC33A1, SLC35A3, SLC35F3, SLC35G1, SLC36A4, SLC37A4, SLC39A1, SLC39A14, SLC3A2, SLC40A1, SLC46A3, SLC4A11, SLC4A8, SLC66A2, SLC7A6OS, SLC9A2, SLC9A7, SLF1, SLK, SLMAP, SMAP2, SMARCE1, SMC5, SMC6, SMCO4, SMG9, SMIM12, SMIM13, SMIM26, SMOC2, SNAP29, SND1, SNRPA1, SNTG2, SNX12, SNX16, SNX8, SNX9, SOCS2, SOS2, SOWAHC, SP3, SP4, SPAG16, SPAG4, SPATA18, SPATA22, SPG7, SPIN2B, SPMIP10, SPNS3, SPPL2B, SPR, SPRING1, SPRY1, SPSB4, SRA1, SRFBP1, SRGAP1, SRP9, SRRM3, SRRT, SRSF1, SRSF11, SSBP2, SSH2, SSR3, SSU72, ST13, ST3GAL3, ST6GALNAC2, ST8SIA6, STAB2, STARD4, STARD8, STARD9, STAT5B, STAU2, STEAP2, STIM1, STK10, STK32A, STK32C, STK33, STMN3, STMND1, STRN, STUM, STX10, STX11, STX16, STX5, STXBP5, SUGP2, SULF2, SUN2, SURF4, SUSD4, SV2B, SV2C, SVOP, SYCE3, SYDE2, SYNCRIP, SYNJ2, SYNM, TAB2, TAF15, TAOK1, TARBP2, TBC1D20, TBC1D32, TBC1D7, TBCCD1, TBCEL, TBK1, TBX6, TBXAS1, TCF25, TCP11L1, TDP2, TEN1, TENT2, TENT4A, TERF2IP, TFAP4, TFRC, THAP10, THAP8, THEM6, THNSL1, THOC7, TIFA, TIGD4, TIGD6, TIMM22, TIMM29, TIPE1, TIPIN, TK1, TK2, TLCD4-RWDD3, TM2D3, TM9SF3, TMC7, TMCC1, TMED4, TMED8, TMEM107, TMEM117, TMEM135, TMEM14A, TMEM161B, TMEM167A, TMEM170B, TMEM171, TMEM219, TMEM237, TMEM248, TMEM254, TMEM39B, TMEM47, TMEM50B, TMEM60, TMEM86A, TMEM9B, TMSB10, TMTC3, TMX3, TMX4, TNFSF14, TNIP2, TNPO1, TNPO3, TNXB, TOM1L1, TOM1L2, TOMM20, TOMM34, TOP1, TOP2B, TP53BP2, TPCN1, TPM1, TPR, TRAF3, TRAF3IP2, TRAIP, TRAPPC10, TRIM10, TRIM13, TRIM14, TRIM23, TRIM35, TRIM39, TRIM52, TRIM67, TRIM7, TRIP4, TRMT10A, TRPC4, TRPM6, TSEN15, TSEN2, TSEN54, TSGA10, TSNARE1, TSPAN9, TSR1, TSR3, TSTD2, TTBK2, TTC13, TTC3, TTC33, TTK, TTLL13, TTLL7, TUBA1C, TUBE1, TULP3, TUT7, TWF1, TXLNB, TXNL4B, TYK2, UACA, UBA5, UBAC2, UBAP2L, UBE2E2, UBE2E3, UBE2G2, UBE2O, UBE2Q2, UBE3A, UBE3D, UBTF, UBXN2A, UGCG, UGDH, ULK2, UQCRB, URB2, URGCP, UROS, USF1, USP10, USP24, USP25, USP4, USP43, USP45, UTP14A, UVSSA, VASH1, VAV3, VCF1, VEZF1, VMAC, VPS13A, VPS26C, VPS45, VPS54, VSTM2A, VTA1, VTI1B, WAPL, WASF1, WBP11, WBP2, WDFY1, WDFY3, WDR26, WDR35, WDR4, WDR45, WEE1, WNK2, WT1, WWC1, WWC2, XBP1, XPC, XPO5, YBEY, YIPF1, YKT6, YWHAZ, YY1AP1, ZBED8, ZBTB2, ZBTB21, ZBTB49, ZC3H13, ZC3H14, ZC3H6, ZC4H2, ZCCHC17, ZCCHC9, ZCRB1, ZDHHC1, ZDHHC14, ZER1, ZFAND6, ZFP1, ZFP64, ZFP69B, ZFTA, ZFYVE27, ZFYVE9, ZGRF1, ZHX1, ZMYM1, ZNF134, ZNF174, ZNF200, ZNF212, ZNF214, ZNF250, ZNF260, ZNF274, ZNF284, ZNF292, ZNF331, ZNF343, ZNF365, ZNF385B, ZNF440, ZNF487, ZNF527, ZNF529, ZNF566, ZNF57, ZNF594, ZNF615, ZNF620, ZNF630, ZNF644, ZNF655, ZNF697, ZNF746, ZNF75A, ZNF774, ZNF790, ZNF791, ZNF804B, ZNF860, ZNF891, ZNRF3, ZSCAN10, ZZZ3
